Paper: PMC9388660 (part 2 of 2)
Gene lists read by software from the paper's tables and supplementary files (Rummagene). Names were converted to human gene symbols, whatever the organism studied; row order is not kept.

Column: 41531_2022_369_MOESM2_ESM.xlsx-Esrrg_OE-ERRgOE_SY5Y_upregulated_genes
Caption: Dataset 1
Genes (2029): AAMP, AARS1, ABCC1, ABCC3, ABCC5, ABCC8, ABCF2, ABCF3, ABCG1, ABCG2, ABHD11, ABHD12, ABHD14B, ABHD17A, ABHD4, ABHD6, ABR, ABT1, ABTB2, ABTB3, ACAA1, ACLY, ACO2, ACOT1, ACOT2, ACOT7, ACP3, ACSS1, ACTA2, ACTG1, ACTG2, ACTL8, ACTR1A, ACTR1B, ADAM19, ADAMTS15, ADAMTS8, ADARB2, ADGRD1, ADGRG1, ADGRG5, ADIPOR1, ADISSP, ADM, ADORA2B, ADPRS, ADRM1, AEN, AFG3L2, AGMAT, AGTR1, AGTRAP, AHCY, AHCYL1, AHSA1, AIF1L, AIFM1, AIMP2, AK1, AK4, AKAP1, AKR1A1, AKR1B1, AKT1, AKT1S1, ALAS1, ALDH16A1, ALDH1B1, ALDH4A1, ALDOA, ALDOC, ALG1, ALG3, ALKBH2, ALKBH4, ALKBH7, ALOX5AP, ALYREF, AMBP, AMOTL2, ANAPC11, ANK1, ANKRD1, ANKRD22, ANKRD29, ANKRD30BL, ANKRD34A, ANKRD34B, ANKRD52, ANO4, ANOS1, ANTKMT, AP1B1, AP1M1, AP1S1, AP2A2, AP2M1, APEH, APEX1, APEX2, APH1A, APOB, APOH, APOL2, APOO, APRT, ARAF, ARF1, ARF3, ARF4, ARFGAP1, ARFIP2, ARL16, ARL4C, ARMC5, ARMC6, ARMH4, ARPC1A, ARPC4, ASB11, ASB6, ASCC2, ASPHD1, ASXL3, ATAD3A, ATAD3B, ATF3, ATF4, ATF5, ATG101, ATG4D, ATIC, ATOX1, ATP10A, ATP13A1, ATP1A1, ATP1A3, ATP1B1, ATP5F1A, ATP5F1B, ATP5F1C, ATP5F1D, ATP5F1E, ATP5MC1, ATP5MC2, ATP5MC3, ATP5ME, ATP5MF, ATP5MG, ATP5MJ, ATP5MK, ATP5PD, ATP5PF, ATP5PO, ATP6AP1, ATP6V0B, ATP6V0D1, ATP6V0E1, ATP6V0E2, ATP6V1F, ATPAF2, AUP1, AURKAIP1, AVEN, B3GALT6, B3GAT3, B4GALNT3, B4GALT2, B4GALT3, BABAM1, BAG1, BAG6, BAK1, BANF1, BAX, BBC3, BBLN, BCAN, BCAP31, BCAS1, BCKDK, BCL2L1, BCL2L12, BCS1L, BEND3, BEST3, BET1L, BEX2, BHLHE40, BHLHE41, BID, BLCAP, BLOC1S4, BMP2, BMP5, BOLA2B, BOLA3, BOP1, BORCS6, BRINP2, BRMS1, BSG, BTG2, BUD23, BUD31, BYSL, C11orf24, C11orf87, C12orf75, C19orf25, C19orf53, C1QBP, C1QTNF8, C1orf122, C1orf53, C1orf74, C22orf15, C3orf18, C5AR2, C8orf82, C9orf152, CA12, CA8, CABP7, CADM4, CADPS, CALR, CAPG, CAPN1, CAPNS1, CAVIN1, CAVIN2, CBR1, CBS, CBX6, CCBE1, CCDC107, CCDC124, CCDC137, CCDC167, CCDC182, CCDC22, CCDC28B, CCDC51, CCDC71, CCDC85B, CCDC86, CCN1, CCN2, CCND3, CCNQ, CCT3, CCT7, CD151, CD164L2, CD276, CD2BP2, CD320, CD58, CD63, CD99L2, CDC25A, CDC34, CDC37, CDC42EP1, CDCA4, CDH15, CDH20, CDH7, CDH8, CDIPT, CDK16, CDK2AP2, CDK4, CDK5, CDK9, CDKN1A, CDKN2A, CDPF1, CDR2L, CEND1, CENPB, CENPV, CENPX, CERS2, CFAP20, CFAP45, CFAP47, CFL1, CHAC1, CHAC2, CHCHD1, CHCHD2, CHCHD5, CHCHD6, CHI3L2, CHID1, CHLSN, CHMP1A, CHMP4B, CHMP6, CHN2, CHPF2, CHPT1, CHST10, CHST7, CIAO2A, CIAPIN1, CIB2, CINP, CITED2, CITED4, CKAP4, CKB, CLCNKA, CLCNKB, CLDN6, CLEC11A, CLPB, CLPP, CLPTM1, CLPTM1L, CLTB, CLUH, CLYBL, CMBL, CMKLR1, CMTM3, CNDP2, CNN2, CNN3, CNOT12, CNP, CNTFR, CNTNAP2, CNTNAP3, CNTNAP4, COA3, COA4, COA6, COASY, COL11A1, COL6A1, COL9A2, COLEC12, COMMD5, COMMD6, COMT, COMTD1, COPE, COPG1, COPRS, COPS6, COPS9, COPZ1, COQ3, COQ9, CORO1A, CORO1B, CORO2B, COTL1, COX14, COX17, COX4I1, COX5A, COX5B, COX6A1, COX6B1, COX6C, COX7A2, COX7A2L, COX7B, COX7C, COX8A, COXFA4, CPB1, CPTP, CPVL, CRABP1, CRABP2, CRAT, CREB3, CREB3L1, CRELD2, CRTAC1, CRYBB2, CRYBB3, CRYBG2, CS, CSAG1, CSDC2, CSGALNACT1, CSK, CSRNP1, CSRP1, CTH, CTSC, CTSD, CTSL, CTU1, CTU2, CTXN1, CUEDC1, CUEDC2, CXCL14, CXCR2, CYB5R1, CYC1, CYCS, CYFIP2, CYGB, DACH1, DAD1, DAND5, DAP3, DAPK3, DAXX, DAZAP1, DBN1, DBNDD1, DCC, DCTN3, DCTPP1, DCXR, DDB1, DDI1, DDN, DDR1, DDX19A, DDX28, DDX41, DDX49, DDX54, DDX56, DESI1, DGCR6L, DHCR24, DHCR7, DHRS2, DHX30, DHX37, DIPK1B, DIRAS3, DLAT, DLL3, DLST, DMAC1, DMAC2, DNAJB1, DNAJC11, DNAJC30, DNAJC5, DNER, DNPH1, DOCK2, DOHH, DOLK, DPAGT1, DPF3, DPM2, DPM3, DPP3, DPP4, DPP6, DPP9, DPT, DRAM1, DRAP1, DRG1, DUS1L, DUS3L, DUSP1, DUSP14, DUSP23, DUSP4, DUSP5, DUSP6, DYNC1I1, DYNC2I2, DYNLL1, DYSF, E2F4, EBNA1BP2, EBP, ECHS1, ECI1, ECM1, ECSIT, EDC4, EDF1, EEF1AKMT4, EEF2, EEF2KMT, EFHD2, EFTUD2, EGFLAM, EHD1, EHD4, EID2, EIF1, EIF1AD, EIF2B5, EIF3C, EIF3CL, EIF3G, EIF4A3, EIF4EBP1, EIF4H, EIF5AL1, EIF6, ELAVL1, ELFN1, ELFN2, ELMO1, ELOB, ELOF1, ELOVL1, ELP6, EMC4, EMC6, EMC7, EMC8, EMG1, EMP3, ENC1, ENDOG, ENO1, ENO3, ENTPD6, ENTR1, EOLA2, EPHA2, EPHB1, EPN3, ERAL1, ERCC1, ERCC2, ERGIC3, ERRFI1, ESM1, ESRRA, ESRRB, ESRRG, ETFB, ETV4, EVA1A, EXOSC4, EXOSC5, EZR, F10, F2R, F2RL1, F2RL2, FAAP100, FABP6, FADD, FADS2, FAH, FAHD1, FAM107A, FAM131C, FAM135B, FAM162A, FAM174C, FAM222A, FAM234A, FAM43A, FARSA, FASTK, FASTKD4, FAU, FBXL15, FBXL19, FBXO10, FBXW5, FBXW9, FCN3, FCRLB, FDPS, FDX1, FDXR, FEM1A, FGFBP3, FH, FHL2, FHOD3, FIBCD1, FIBP, FIS1, FJX1, FKBP1C, FKBP4, FKBP8, FKBPL, FLAD1, FLNA, FLNC, FLOT2, FN3K, FNDC10, FOS, FOSL1, FOSL2, FPGS, FRK, FRMD1, FRMPD2, FSCN1, FST, FSTL3, FSTL4, FTSJ1, FUCA2, FUOM, FXN, FXR2, FZD8, G0S2, G6PC3, G6PD, GABARAP, GABARAPL1, GABRD, GADD45A, GADD45GIP1, GAL, GAL3ST1, GALE, GALK1, GALM, GALNT16, GALNT18, GALNT2, GAMT, GAPDH, GAR1, GARS1, GAS6, GATB, GATM, GBA1, GBA2, GCAT, GCDH, GCOM1, GDF15, GEM, GEMIN4, GEMIN6, GET3, GFER, GFPT2, GFRA3, GHITM, GIPC1, GLA, GLDC, GLRX5, GMEB2, GMIP, GMPPB, GMPR, GNA15, GNB2, GNG11, GNPDA1, GOT1, GOT2, GPAA1, GPC1, GPC3, GPI, GPM6A, GPR108, GPR157, GPR3, GPRC5B, GPS1, GPT2, GPX1, GPX3, GPX4, GRAMD1A, GRHPR, GRIA1, GRIK3, GRIK4, GRPEL1, GRWD1, GSDME, GSK3A, GSPT2, GSR, GSS, GSTA3, GSTK1, GSTO1, GSTP1, GSTT2B, GTF2A2, GTF3A, GTPBP3, GUCA1C, GUCD1, GUK1, GYS1, H1-2, H1-3, H1-4, H2AC12, H2AC13, H2AC14, H2AC16, H2AC18, H2AC20, H2AC21, H2AC4, H2AC8, H2AJ, H2AX, H2AZ1, H2BC10, H2BC11, H2BC12, H2BC13, H2BC14, H2BC15, H2BC17, H2BC21, H2BC3, H2BC7, H2BC8, H2BC9, H3-7, H3C1, H3C10, H3C11, H3C12, H3C13, H3C3, H3C6, H3C7, H3C8, H4C1, H4C11, H4C12, H4C13, H4C14, H4C2, H4C3, H4C5, H4C8, HACD1, HADHA, HAGHL, HAND1, HAX1, HBEGF, HBQ1, HCCS, HDDC2, HDHD5, HECTD3, HES1, HES7, HGH1, HGS, HHLA2, HIC2, HIGD2A, HINT1, HINT2, HIVEP3, HK1, HK3, HLA-C, HM13, HMBS, HMCES, HMGA1, HMOX1, HNRNPAB, HOMER3, HOXC5, HPS6, HRCT1, HS3ST5, HS6ST3, HSD17B1, HSD17B10, HSP90AB1, HSPA1B, HSPA5, HSPA8, HSPA9, HSPB1, HSPB7, HSPE1, HTR1E, HTR4, HYAL2, ICAM1, ICAM5, IDH2, IDH3B, IDH3G, IFRD2, IGFBP4, IGSF21, IL11, IL12A, IL17D, IL32, IL33, IL6R, IMMT, IMP3, IMP4, IMPDH1, INAFM1, INTS1, INTS5, IPO13, IRAK1, IRF2BP1, IRX3, IRX5, ISCU, ISG15, ISG20L2, ISOC2, ISYNA1, ITGA3, ITGA5, ITGB5, ITPA, ITPRIP, IVD, IZUMO1R, JAGN1, JMJD6, JMJD8, JOSD2, JPH2, JPT1, JPT2, JSRP1, JTB, JUN, JUNB, KARS1, KATNB1, KCNAB1, KCNJ11, KCNJ2, KCNK1, KCNK9, KCNN4, KCTD10, KCTD17, KDELR1, KDM2A, KHSRP, KIAA0040, KIAA1671, KIF12, KIF1C, KIFC3, KIRREL3, KLF16, KLHDC3, KLHDC8A, KLHL18, KNOP1, KRT10, KRT18, KRT80, KTI12, KY, L3MBTL2, LAGE3, LAMA1, LAMA4, LAMP5, LAMTOR2, LAMTOR4, LANCL3, LAPTM4B, LARS2, LETM1, LGALS1, LGALS2, LHB, LIF, LIMK1, LINGO1, LIPC, LIPG, LITAFD, LMAN2, LMCD1, LMF2, LMNA, LMO2, LONP1, LONRF2, LONRF3, LRFN4, LRP2, LRPAP1, LRRC32, LRRC47, LRRC59, LRRC61, LRRN2, LRWD1, LSM10, LSM4, LSM7, LURAP1, LYNX1, LYPD1, M6PR, MAEA, MAF, MAF1, MAGEA10, MAGEA12, MAGEC1, MAGED1, MAGED2, MAGEH1, MAMLD1, MANBAL, MANF, MAOB, MAP2K2, MAP3K11, MAP3K15, MAP3K21, MAP3K6, MAPKAPK3, MARCHF4, MARCKSL1, MARS1, MARS2, MBOAT7, MCAT, MCRIP2, MCRS1, MDGA1, MDH1, MDH2, ME3, MED16, MED8, METRN, METRNL, METTL1, METTL26, MFN2, MFSD2A, MGLL, MGST1, MGST3, MICA, MICB, MICOS13, MIDN, MIEF1, MIEN1, MINK1, MIPEP, MITF, MLF2, MLLT11, MLST8, MLX, MMACHC, MMP1, MMP17, MMP3, MOCS3, MOSPD3, MPC1, MPC2, MPDU1, MPG, MPI, MPP4, MPPED2, MPV17L2, MRM1, MRM3, MRPL10, MRPL11, MRPL12, MRPL14, MRPL15, MRPL17, MRPL20, MRPL21, MRPL24, MRPL27, MRPL28, MRPL33, MRPL34, MRPL36, MRPL4, MRPL40, MRPL41, MRPL43, MRPL47, MRPL49, MRPL52, MRPL54, MRPL55, MRPL57, MRPL58, MRPS11, MRPS15, MRPS16, MRPS17, MRPS18A, MRPS2, MRPS21, MRPS23, MRPS26, MRPS34, MRPS5, MRPS7, MRTO4, MSMO1, MSN, MSRB1, MSTO1, MSX2, MT2A, MTA2, MTCH1, MTFP1, MTFR1L, MTHFD1L, MTHFD2, MTLN, MTX1, MUL1, MVB12A, MVD, MVK, MXRA7, MYBBP1A, MYBPC3, MYC, MYDGF, MYH9, MYL2, MYL6, MYL6B, MYOF, MYPN, MYZAP, MZT2B, N4BP3, NAA10, NAA38, NACC1, NAGLU, NAGPA, NAT14, NAXE, NCBP2AS2, NCDN, NCEH1, NCLN, NCR3LG1, NCS1, NDP, NDRG2, NDRG3, NDRG4, NDST1, NDUFA1, NDUFA12, NDUFA2, NDUFA3, NDUFA8, NDUFAB1, NDUFAF3, NDUFAF4, NDUFAF8, NDUFB1, NDUFB10, NDUFB11, NDUFB2, NDUFB4, NDUFB5, NDUFB6, NDUFB7, NDUFB8, NDUFB9, NDUFC1, NDUFC2, NDUFS2, NDUFS3, NDUFS5, NDUFS6, NDUFS8, NDUFV1, NDUFV3, NECTIN1, NECTIN2, NECTIN4, NEDD9, NEFH, NEFL, NEFM, NELFB, NELL1, NF2, NGEF, NGF, NHERF1, NHP2, NIBAN2, NICOL1, NIPSNAP1, NLE1, NMB, NME1, NME2, NME3, NME4, NMT1, NOC2L, NOCT, NOL6, NOLC1, NOP10, NOP16, NOP56, NOSIP, NPAS3, NPM3, NPTX1, NPTX2, NQO2, NR0B1, NR1H2, NR2F6, NR5A2, NRBP1, NRSN2, NRXN3, NSDHL, NSMCE1, NSUN5, NT5C3B, NT5DC2, NT5E, NTHL1, NTMT1, NTN4, NTRK3, NTSR1, NUAK2, NUBP2, NUDC, NUDT1, NUDT16L1, NUDT22, NUDT8, NUP93, NXPH1, NXPH4, NXT1, OAF, OAZ1, ODC1, OGDH, OGDHL, OPA3, OPTC, ORAI1, OSBPL10, OST4, OTUB1, OXA1L, OXLD1, P2RY11, P3H1, P3H2, P3H3, P3H4, PA2G4, PADI2, PAFAH1B3, PAFAH2, PAPPA, PARD6A, PARK7, PARS2, PARVB, PAXX, PC, PCBP1, PCCB, PCDH7, PCGF1, PCNX3, PCOLCE2, PCSK1N, PCYT2, PDAP1, PDCD11, PDF, PDGFA, PDGFD, PDHA1, PDLIM4, PDLIM7, PDRG1, PDZRN4, PEF1, PEMT, PES1, PEX14, PEX16, PFDN2, PFKL, PFKM, PFKP, PFN1, PGAM1, PGAM5, PGAP6, PGD, PGK1, PGLS, PGM1, PGP, PGRMC1, PHB1, PHB2, PHGDH, PHLDA3, PHPT1, PI4K2A, PIANP, PICK1, PID1, PIGS, PIH1D1, PIK3AP1, PIM2, PIM3, PIN1, PITHD1, PITPNC1, PITPNM1, PKDCC, PKM, PLAAT1, PLAC1, PLAUR, PLCD3, PLD6, PLEKHB2, PLEKHF1, PLEKHJ1, PLEKHO1, PLIN3, PLIN5, PLK3, PLPP2, PLPP4, PLPPR3, PMPCA, PMVK, PNKD, PNO1, PNP, PNPLA4, PNPO, POLD2, POLDIP2, POLE3, POLE4, POLR1A, POLR1C, POLR1G, POLR2C, POLR2E, POLR2F, POLR2G, POLR2I, POLR2J, POLR2L, POLR3D, POLR3H, POLR3K, POLRMT, POMGNT1, POMGNT2, POMP, POP7, POPDC2, PORCN, POU2AF2, POU2F3, POU3F2, PPAN, PPDPF, PPIA, PPIB, PPIC, PPIF, PPM1F, PPP1CA, PPP1R14A, PPP1R14B, PPP1R16A, PPP1R35, PPP1R37, PPP1R3C, PPP2R1A, PPP4C, PPP5C, PPP6R1, PPRC1, PRADC1, PRCD, PRDX1, PRDX2, PRDX4, PRDX5, PRDX6, PRELID1, PRELP, PRKAG2, PRKAR1B, PRKCSH, PRMT1, PRMT2IP, PRMT5, PROKR1, PRPF19, PRPF6, PRPS1, PRR15, PRR7, PRSS23, PSAPL1, PSAT1, PSENEN, PSKH1, PSMA7, PSMB1, PSMB2, PSMB4, PSMB5, PSMB6, PSMB7, PSMC3, PSMC5, PSMD11, PSMD13, PSMD2, PSMD3, PSMD8, PSME3, PSMG3, PSTPIP2, PTBP1, PTCH2, PTDSS1, PTGES2, PTMS, PTPA, PTRHD1, PUF60, PUS1, PVR, PWP2, PWWP2B, PXN, PYCR1, PYDC1, PYGB, PYGM, QPCTL, QRFPR, RAB1B, RAB20, RAB30, RAB32, RAB35, RAB3A, RAB5C, RAB5IF, RAB6B, RABEP2, RABEPK, RAC3, RACK1, RAD23A, RAE1, RAMP1, RAN, RANBP1, RANGAP1, RASGRP3, RASL10B, RAVER1, RAX, RBFOX1, RBM10, RBM42, RBM47, RBP7, RBPMS2, RCC1L, RCE1, RCL1, REEP2, REEP6, RELA, RELL2, REPIN1, REX1BD, REXO2, RFLNA, RFNG, RFXANK, RGS13, RGS16, RGS8, RHBDD2, RHBDD3, RHOF, RHOT2, RHPN2, RITA1, RNASEH2C, RNF126, RNF144B, RNF167, RNF181, RNF208, RNF25, RNF40, RNF7, ROMO1, RPE65, RPL10, RPL12, RPL13, RPL13A, RPL15, RPL17, RPL18, RPL18A, RPL19, RPL23A, RPL24, RPL26, RPL26L1, RPL27, RPL27A, RPL28, RPL29, RPL3, RPL30, RPL32, RPL35, RPL35A, RPL36, RPL37A, RPL38, RPL39, RPL39L, RPL41, RPL8, RPL9, RPLP0, RPLP1, RPLP2, RPN1, RPP21, RPP25, RPP25L, RPRM, RPS11, RPS12, RPS13, RPS14, RPS15, RPS15A, RPS16, RPS19, RPS19BP1, RPS2, RPS20, RPS21, RPS26, RPS27, RPS27L, RPS28, RPS29, RPS3, RPS3A, RPS5, RPS6KB2, RPSA, RPUSD1, RPUSD2, RRAGA, RRAGD, RRP1, RRP12, RRP36, RRP7A, RRP9, RRS1, RTL8A, RTL8B, RTL8C, RUSF1, RUVBL1, RUVBL2, RYR2, S100A11, S100A16, S100A2, S100A3, S100A6, S1PR1, SACK1G, SAMD10, SAMM50, SARS1, SAT2, SBF1, SCAF1, SCAMP5, SCAND1, SCARB1, SCD, SCGN, SCN1B, SCNM1, SCYL1, SDC1, SDC4, SDF2, SDF2L1, SDF4, SDHAF1, SDHB, SDHC, SDK2, SDSL, SEC13, SEC23B, SEC24C, SEC61A1, SEC61B, SEC61G, SELENOH, SELENOM, SELPLG, SEMA5B, SENP3, SERF2, SERINC2, SERPINA5, SERPINB2, SERPINB7, SERPINE1, SERPINF1, SERPINH1, SERTAD1, SERTAD3, SERTM1, SF3A1, SF3B2, SF3B3, SF3B4, SF3B5, SF3B6, SFXN1, SFXN2, SFXN4, SFXN5, SGK1, SGPP2, SGTA, SH2D5, SH3BP5, SH3BP5L, SH3GL1, SHD, SHISA2, SHMT1, SHMT2, SHPK, SHROOM2, SIAH2, SIAH3, SIGMAR1, SIRT4, SIRT6, SLC12A3, SLC12A7, SLC17A5, SLC19A1, SLC20A1, SLC25A1, SLC25A10, SLC25A11, SLC25A13, SLC25A19, SLC25A20, SLC25A22, SLC25A3, SLC25A39, SLC25A4, SLC25A42, SLC25A5, SLC27A4, SLC2A1, SLC31A1, SLC33A2, SLC35A2, SLC35A4, SLC35B1, SLC35B2, SLC35F2, SLC35F3, SLC35F6, SLC39A13, SLC3A2, SLC45A3, SLC46A3, SLC4A2, SLC50A1, SLC5A6, SLC61A1, SLC6A1, SLC6A6, SLC6A8, SLC7A1, SLC7A5, SLC7A8, SLC9A1, SLC9A7, SLIRP, SLX9, SMAD7, SMAP2, SMCO2, SMIM10L2A, SMIM12, SMIM26, SMIM29, SMOX, SMPD1, SMPDL3A, SMTN, SMYD1, SMYD5, SNCA, SNRNP25, SNRNP40, SNRPB, SNRPC, SNRPD2, SNRPG, SNU13, SNX17, SNX22, SOCS1, SOD1, SOX13, SPARC, SPARCL1, SPATA2L, SPCS1, SPHK1, SPHK2, SPINK13, SPOCD1, SPOCK2, SPOCK3, SPP1, SPR, SPRED3, SPRYD3, SPRYD4, SPSB1, SPTB, SRA1, SRF, SRPRB, SRRM3, SRXN1, SSBP1, SSNA1, SSR2, SSR3, SSR4, ST3GAL4, ST6GALNAC4, ST8SIA4, ST8SIA5, STAR, STARD8, STC2, STEAP3, STIP1, STK40, STOML2, STPG2, STRADB, STUB1, STX10, SULF2, SUMO3, SUPT20HL1, SUPT20HL2, SUSD6, SV2A, SYN2, SYNGR2, SYNGR3, SYNJ2, SYNPO, SYP, SYT12, SYT13, SYT17, SZRD1, TACO1, TADA3, TAGLN, TAGLN2, TAGLN3, TALDO1, TARBP2, TARS2, TBCB, TBCC, TBCD, TBL3, TCIM, TCP11, TCTA, TEAD4, TECR, TEF, TELO2, TENT5A, TENT5B, TEX264, TFPI2, TGFB1, TGFBI, TGM2, THAP11, THAP4, THAP7, THOP1, TIMM10, TIMM13, TIMM17A, TIMM17B, TIMM23, TIMM29, TIMM44, TIMM50, TIMM8B, TLCD1, TLL2, TM2D2, TM7SF2, TMED1, TMED9, TMEFF2, TMEM101, TMEM109, TMEM11, TMEM115, TMEM119, TMEM120A, TMEM120B, TMEM127, TMEM129, TMEM132A, TMEM132D, TMEM141, TMEM147, TMEM151B, TMEM158, TMEM160, TMEM161A, TMEM177, TMEM183A, TMEM186, TMEM203, TMEM205, TMEM208, TMEM219, TMEM229B, TMEM250, TMEM258, TMEM259, TMEM37, TMEM52, TMEM63B, TMEM64, TMSB10, TMSB4X, TMUB1, TMX2, TNC, TNFRSF10A, TNFRSF10B, TNFRSF12A, TNFRSF19, TNFRSF9, TNPO2, TNS4, TOE1, TOM1L2, TOMM22, TOMM34, TOMM40, TOMM40L, TOR2A, TP53, TPI1, TPRG1L, TRABD2B, TRAF4, TRAF7, TRAP1, TRAPPC1, TRAPPC2L, TRIAP1, TRIB1, TRIB3, TRIM28, TRIM55, TRIM71, TRIM72, TRMT1, TRMT112, TRMT2A, TRMT61A, TRNP1, TRPM8, TRPV2, TRUB2, TSPAN1, TSPAN12, TSPAN17, TSPAN4, TSPAN5, TSPO, TSPYL1, TSPYL4, TSR3, TSSC4, TST, TTC39A, TTI2, TTLL12, TUBA1A, TUBA1B, TUBA1C, TUBA4A, TUBB, TUBB2A, TUBB2B, TUBB4A, TUBB4B, TUBB6, TUBG1, TUBGCP2, TUFM, TUSC2, TWF2, TWNK, TXN, TXN2, TXNDC17, TXNL4A, TYRP1, U2AF2, UBA1, UBA52, UBAC1, UBB, UBC, UBE2I, UBE2M, UBE2O, UBE2Q1, UBE2S, UBIAD1, UBL4A, UBL5, UBQLN4, UBTD1, UBXN6, UCHL1, UCK1, UCK2, UCKL1, UCP2, UFSP1, UGT8, UNC45A, UNC5A, UPP1, UQCC2, UQCC3, UQCC4, UQCC5, UQCR10, UQCR11, UQCRB, UQCRC1, UQCRC2, UQCRFS1, UQCRH, UQCRHL, UQCRQ, URB2, URM1, UROD, USB1, USE1, USH1C, USP5, UTP4, UTS2, UXT, VASP, VAT1, VCP, VDAC1, VDAC2, VEGFA, VKORC1, VLDLR, VPREB3, VPS18, VPS25, VPS28, VPS37D, VPS51, VPS72, VSTM2A, VSTM2L, VTN, VWA3B, VWA5B2, WARS1, WDR1, WDR18, WDR38, WDR4, WDR46, WDR54, WDR55, WDR74, WDR77, WFIKKN2, WFS1, WIPF3, WLS, WNK2, WNT7B, WWC1, XBP1, XDH, XRCC6, XTBD1, XYLT2, YARS1, YBX3, YDJC, YIF1A, YIF1B, YIPF2, YIPF3, YJU2, YKT6, YRDC, ZBTB17, ZBTB22, ZBTB47, ZBTB7B, ZC3H12A, ZCCHC3, ZDHHC12, ZDHHC18, ZDHHC22, ZDHHC3, ZDHHC9, ZFYVE28, ZHX2, ZMAT5, ZMYND19, ZNF358, ZNF385A, ZNF385D, ZNF408, ZNF574, ZNF598, ZNF622, ZNF628, ZNF668, ZNF672, ZNF787, ZNHIT1, ZNHIT2, ZNRD2

Column: 41531_2022_369_MOESM2_ESM.xlsx-Esrrg_OE-ERRgOE_SY5Y_Downregulated_genes
Caption: Dataset 1
Genes (492): AADACL4, ABCA12, ABCA5, ACE, ACOT12, ACRV1, ACSM4, ADAM20, ADAMTS10, ADAMTS17, ADAMTSL2, ADGRB3, ADGRG2, ADORA2A, ADRA2A, AFF3, AGBL1, AKNAD1, AKR1C1, ALDH1A3, ALK, ALS2CL, AMY2B, ANGPT2, ANKRD36, ANKRD36B, ANKRD36C, ANKRD44, APOL4, AQP1, ARHGEF28, ARR3, ASB18, ASCL1, ASIC4, ASPM, ASPN, ATOH8, ATP13A4, AVIL, BCL2A1, BCO2, BEGAIN, BEND4, BFSP2, BGN, BMF, BMP3, BMPER, BNIP3L, BTBD8, C11orf96, C12orf56, C16orf96, C1QTNF3, C1QTNF7, C1orf105, C1orf146, C2CD4C, C4orf50, C5, C6, CACNA2D2, CACNB4, CACNG4, CALCB, CAPN6, CATSPERE, CC2D2B, CCDC110, CCDC146, CCDC171, CCDC180, CCDC191, CCDC54, CCL21, CD72, CDC7, CDK6, CDON, CDS1, CELF4, CEMIP, CENPE, CEP126, CEP44, CEP70, CER1, CES3, CFAP221, CFAP70, CFAP91, CFAP96, CGNL1, CHRM2, CHRNA3, CHRNA5, CHRNB4, CIBAR2, CILP, CLEC2D, CLMN, CLVS2, CNTN5, CNTNAP5, COL14A1, COL1A2, COL28A1, COL9A1, CORIN, CORO6, CPB2, CPED1, CPNE8, CPNE9, CPT1B, CREBRF, CRYBA2, CSRNP3, CUX2, CXCL12, CXCR4, CYB5R2, CYP27C1, CYP2A6, CYP46A1, CYP8B1, CYS1, CYSLTR2, DAB1, DBH, DDC, DDX60, DEPP1, DEPTOR, DGKH, DIO3, DISP3, DKK1, DLK1, DMXL1, DNAAF11, DNAH11, DNAI7, DOC2B, DRC1, DRGX, DUXB, E2F8, ECM2, EEIG2, EFCAB5, ELOVL2, ELOVL7, EPB41L5, ERICH3, ESR1, ESR2, ESYT3, F13B, FAM111A, FAM111B, FAM171B, FAM216B, FAM228A, FAM78B, FAM81B, FBP1, FEV, FGF14, FGL2, FHAD1, FOXO1, FPGT-TNNI3K, FREM1, FRG2C, FSTL5, FUT9, GAB3, GABRA4, GABRB1, GABRB3, GALNT13, GAS1, GBP4, GDF6, GFRA2, GGT5, GGTA1, GK3, GLYATL2, GM2A, GNAL, GPR137C, GPR27, GPR35, GPR50, GPRASP3, GPSM2, GRAMD1C, GREM2, GRIA2, GRID2IP, GRIP1, GRK3, GRM7, HAAO, HECA, HHIP, HLF, HPCAL4, HPR, HR, HRH1, HRK, HTR3B, HYCC1, ICA1L, IFNA1, IFNK, IGDCC3, IGF2, IGSF11, IL1A, IL1R1, IL20RA, IL31, IL5, INSM2, IQCN, IQGAP2, ISX, ITGA1, ITGA10, JAKMIP1, KBTBD12, KCNC1, KCNH1, KCNH8, KCNJ1, KCNN3, KCNQ2, KCNS2, KCTD19, KIF26A, KIT, KIZ, KLF3, KLF9, KLHL24, KNL1, LAMA2, LGR5, LHCGR, LINGO4, LIX1, LMNTD1, LMO3, LNPEP, LRFN2, LRP4, LRRC2, LRRC63, LRRC74B, LRRCC1, LRRN1, LRRN3, LRRTM1, LRRTM4, LUM, LYPD6, LYPD6B, MAN1A1, MAN1C1, MANSC4, MAP2K6, MAP3K1, MAP7, MAPK4, MBL2, MCTP2, MED12L, MEGF6, MEGF9, MEST, METTL24, MFAP3L, MLANA, MMP25, MROH2B, MTMR8, MYCN, MYOZ2, N4BP2L1, NAA11, NAALADL2, NEUROG2, NFIB, NFKBIZ, NGFR, NMU, NOL4, NPR1, NPR3, NPY, NPY2R, NRG3, NRIP1, NRSN1, NRXN1, NSG2, NT5C1A, NXPH2, OGFRL1, OLFML1, OLFML2A, OPRD1, OPRM1, OR1J1, OR1J2, OR1L8, OR1N1, OR1N2, OR52I1, OVCH2, P2RX7, PALD1, PAPOLB, PARP11, PATE4, PAX5, PCDH1, PCDHA2, PCDHA3, PCDHB11, PCDHB12, PCDHB15, PCDHB5, PCDHGA3, PCLO, PDE10A, PDE11A, PDE3A, PDE5A, PDGFRA, PEG3, PIK3R1, PIWIL4, PKP2, PLA2G12A, PLAG1, PLCB4, PLCL1, PLCXD3, PLD5, PLEKHG4B, PLEKHH2, PNMA2, PNPLA7, PPEF1, PPL, PPP1R16B, PPP1R42, PRB2, PRLR, PROKR2, PROX2, PRPH, PRRT2, PRRX2, PTCH1, PTGER2, PTGFR, PTGIR, PTH1R, PXDNL, PXYLP1, PZP, RAB27B, RAD21, RAD21L1, RAD51AP2, RASA4, RBMS3, RBMXL2, RBP2, RBPJ, RELN, RET, RGS9, RIPOR3, RNF125, ROPN1B, RORB, RPH3A, RPS6KA5, RSAD2, RTL1, S100G, S1PR3, SAMD11, SCAI, SCN11A, SCN5A, SCNN1A, SELENBP1, SEMA3G, SERTM2, SESN3, SGK2, SHISA6, SIRPG, SIX2, SLC12A1, SLC18A1, SLC26A5, SLC35D3, SLC39A10, SLC5A4, SLC6A2, SLC7A14, SLCO1C1, SLCO4A1, SLFN5, SMAD6, SNAI1, SNAP25, SPEF2, SPOPL, SPTSSB, ST8SIA6, STEAP4, STON2, SULT1C4, SV2C, SYCP2, SYK, SYNE2, SYNPO2, SYT4, SYT9, TAGAP, TAMALIN, TAS2R3, TAS2R4, TCP10L, TENT5C, THRB, TIGIT, TLR1, TLR2, TLR6, TMEM108, TMEM229A, TMEM26, TMIE, TMOD1, TMOD2, TNFRSF25, TRIM36, TRPC5, TRPM3, TSHR, TSPAN2, TSPOAP1, TTC29, UNC13A, UNC5D, UPB1, UPK1B, USP17L2, VIPR2, VSIG10L2, VSTM4, VWC2L, WNT2B, WNT6, XPNPEP2, ZAR1, ZBBX, ZCWPW2, ZFP2, ZIC4, ZNF214, ZNF354C, ZNF385B, ZNF391, ZNF404, ZNF471, ZNF483, ZNF491, ZNF727

Column: 41531_2022_369_MOESM2_ESM.xlsx-Sci_Trans_2010-Nuclear_encoded_ETC_genes
Caption: Dataset 1
Genes (68): AFG3L2, ATP5F1A, ATP5F1B, ATP5F1C, ATP5F1D, ATP5IF1, ATP5MC1, ATP5MC2, ATP5MC3, ATP5ME, ATP5MF, ATP5MG, ATP5PB, ATP5PD, ATP5PF, ATP5PO, COX11, COX15, COX4I1, COX5B, COX6A1, COX6A2, COX6C, COX7A1, COX7A2, COX7B, COX7C, COXFA4, CYCS, DMAC2L, NDUFA10, NDUFA3, NDUFA7, NDUFA8, NDUFA9, NDUFAB1, NDUFC1, NDUFC2, NDUFS1, NDUFS2, NDUFS3, NDUFS4, NDUFS5, NDUFS6, NDUFS7, NDUFS8, NDUFV1, NDUFV2, POPDC2, SALL3, SCO1, SDHA, SDHB, SDHC, SLC25A13, SLC25A27, SLC25A4, SLC25A5, SURF1, UCP1, UCP2, UCP3, UQCR11, UQCRB, UQCRC1, UQCRC2, UQCRFS1, UQCRH
